Paper: PMC8975814
Gene lists read by software from the paper's tables and supplementary files (Rummagene). Names were converted to human gene symbols, whatever the organism studied; row order is not kept.

Column: 41467_2022_29420_MOESM4_ESM.xlsx-Fig_5a-Gene_name
Genes (251): AASDHPPT ABCF2 ACAT2 AIMP2 AKAP1 AMDHD2 ARMC6 ASF1B ATIC ATP13A3 BARD1 BCS1L BOP1 BRCA1 BUD23 BYSL C1QBP CAD CCNA2 CCNE1 CDC6 CDC7 CDK1 CHAF1A CIAO1 CISD1 CLPB CSE1L CUTC DBF4 DDX11 DDX18 DDX19A DDX21 DDX23 DHCR24 DHCR7 DHFR DHX35 DKC1 DLAT DNA2 DNAJC9 EBNA1BP2 EEF1E1 EIF2B3 EIF2S1 ELK1 EMG1 ENPP1 ERCC6L EXO1 EXOSC2 EXOSC8 FANCG FANCI FASN FBXO42 FBXO5 FEN1 FERMT1 FUS FXN GART GCSH GEMIN2 GEMIN6 GINS1 GINS2 GINS3 GMNN GNPDA1 GPD1L GRWD1 GTPBP4 H2AX HEATR1 HEATR3 HJURP HMBS HMGA1 HNRNPD HNRNPU IARS1 ID1 IDE IDH3A ILF3 IPO4 KIF23 LETM1 LMNB2 LRP8 MAD2L1 MAP2K3 MAZ MCFD2 MCM10 MCM2 MCM3 MCM4 MCM5 MCM6 MELK METTL2B MFN2 MLLT10 MPHOSPH9 MRPL40 MRPL46 MRPS12 MRTO4 MTHFD1 NARS2 NASP NAT10 NCAPD3 NCLN NCS1 NDUFAF4 NEK4 NIF3L1 NLE1 NME1 NOL11 NOL12 NOLC1 NOP16 NOP56 NUP160 NUP188 NUP205 NUP43 NUP85 NUP98 NUSAP1 NVL ODC1 OIP5 ORC6 PA2G4 PAIP1 PAK1IP1 PARP1 PARP2 PBK PCLAF PCYT2 PDCD2 PDSS1 PFAS PHB1 PKMYT1 PNO1 POLA2 POLD2 POLE2 POLR1G POLR2L POLR3G POLR3K POP5 POP7 PPAT PPIF PRC1 PRMT5 PRMT7 PRPS1 PSMC3IP PSMD11 PSME3 PSME4 PSMG1 PUM3 PUS1 PWP2 RAD51 RAD51AP1 RANBP1 RB1 RBM28 RFC2 RFC3 RFC5 RPP30 RPP40 RRM1 RRM2 RRP1 RRP15 RRP1B RRP9 RRS1 RSAD1 RUVBL1 SACS SAR1B SCLY SEC23IP SEH1L SHCBP1 SKP2 SLC19A1 SLC1A5 SLC25A10 SLC25A15 SLC5A6 SLCO4A1 SNAPC5 SNRPA1 SNRPD1 SNRPD3 SRM SRRT SRSF2 STIL TELO2 TFAM TIMCC TIPIN TOE1 TOP3A TOR3A TPX2 TRIP13 TSEN2 TSFM TSR1 TUBB4B TUBG1 TUBGCP4 UBE2S UBIAD1 UCHL5 UMPS URB1 URB2 USP1 USP39 UTP14A UTP20 VARS1 VRK1 WDR12 WDR4 WDR74 WDR77 YARS1 ZWILCH ZWINT

Column: 41467_2022_29420_MOESM4_ESM.xlsx-Fig_5b-Gene_name
Genes (74): AFAP1 AK4 ALDH2 ARL4C ATP2C1 AXL CASK CHSY1 CLIP2 COL18A1 CYP4F11 DIAPH2 DLGAP4 EGLN1 ENO2 ENPP1 ERO1A FAM171A1 FKBP9 FNDC3B GBE1 GLCE GLS GPC1 HDLBP HLA-B HLA-E IDH2 INSR ITPR2 KDM3A LAMB1 LIMCH1 LIMS1 LOXL2 MAFF MAGED2 MZT2B NARF NDRG1 NENF NPR1 P4HA1 P4HA2 PAM PGM1 PGM3 PHLDA1 PLCG2 PLOD1 PLOD2 PPP1R13L PTPRF PXN RAI14 RASSF2 RBKS RGS3 RPL27A RRAS SEC24A SIRT3 SLC2A3 SLC6A8 TLE1 TMCC1 TNFRSF10B TPM1 TRIO TSKU WASF2 ZBTB1 ZHX2 ZNF292

Column: 41467_2022_29420_MOESM4_ESM.xlsx-Fig_5c-Unnamed_1
Genes (16): ALDOA ALDOC ENO1 ENO2 GAPDH GPI HK1 HK2 PDHA1 PFKL PFKM PFKP PGAM1 PGK1 PGK2 PKM

Column: 41467_2022_29420_MOESM4_ESM.xlsx-Fig_5e-Gene_name
Genes (38): POMP PSMA1 PSMA2 PSMA3 PSMA4 PSMA5 PSMA6 PSMA7 PSMB1 PSMB2 PSMB3 PSMB4 PSMB5 PSMB6 PSMB7 PSMB9 PSMC1 PSMC2 PSMC3 PSMC4 PSMC5 PSMC6 PSMD1 PSMD11 PSMD12 PSMD13 PSMD14 PSMD2 PSMD3 PSMD4 PSMD6 PSMD7 PSMD8 PSME1 PSME2 PSME3 PSME4 PSMF1

Column: 41467_2022_29420_MOESM4_ESM.xlsx-Fig_5g-Unnamed_2
Genes (6): GAPDH PSMB10 PSMB8 PSMB9 PSME1 PSME2

Column: 41467_2022_29420_MOESM4_ESM.xlsx-Fig_S3e-Gene_name
Genes (24): ACTB ACTL6A ARID1A ARID1B ARID2 BCL7B BCL7C BICRA BRD7 BRD9 DPF1 DPF2 PBRM1 PHF10 SMARCA2 SMARCA4 SMARCB1 SMARCC1 SMARCC2 SMARCD1 SMARCD2 SMARCD3 SMARCE1 SS18

Column: 41467_2022_29420_MOESM4_ESM.xlsx-Fig_S3f-Gene_name
Genes (117): ACAA2 ADNP2 AFG3L2 ARK2N ATP5F1A C18orf21 C18orf32 CEP192 CEP76 CHMP1B CNDP2 CTDP1 CTIF CXXC1 CYB5A DSC2 DSC3 DSG2 DYM ELAC1 ELP2 ENOSF1 EPG5 ESCO1 FECH GALNT1 HAUS1 HDHD2 IER3IP1 IMPA2 IMPACT INO80C KDSR LMAN1 LPIN2 MALT1 MAPRE2 MBD1 MBD2 MBP ME2 MEX3C MIB1 MIMS1 MOCOS MTCL1 MYL12B MYO5B NAPG NARS1 NDC80 NDUFV2 NEDD4L NFATC1 NPC1 ONECUT2 PARD6G PHLPP1 PIAS2 PIK3C3 POLI PPP4R1 PSMG2 PSTPIP2 PTGR3 PTPN2 RAB12 RAB27B RAB31 RALBP1 RBBP8 RBFA RELCH RIOK3 RMC1 RNF138 RNMT ROCK1 RPL17 RPRD1A RTTN SEC11C SEH1L SERPINB5 SERPINB8 SKA1 SLC39A6 SMAD2 SMAD4 SMCHD1 SNRPD1 SOCS6 SPIRE1 SS18 TGIF1 THOC1 TIMM21 TMX3 TRAPPC8 TTC39C TUBB6 TWSG1 TXNL1 TXNL4A TYMS USP14 VAPA VPS4B WDR7 YES1 ZBTB14 ZCCHC2 ZNF236 ZNF24 ZNF397 ZNF407 ZNF516

Column: 41467_2022_29420_MOESM4_ESM.xlsx-Fig_S5a-Gene_name
Genes (42): APAF1 ATR BAX BID CASP3 CASP8 CCNB1 CCNB2 CCND1 CCND3 CCNE1 CD82 CDK1 CDK2 CDK4 CDK6 CDKN1A CHEK1 CHEK2 COP1 CYCS DDB2 EI24 FAS GTSE1 MDM2 PERP PPM1D PTEN RCHY1 RRM2 RRM2B SERPINB5 SESN2 SFN SIAH1 STEAP3 THBS1 TNFRSF10B TP53 TP53I3 TSC2
